Paper: PMC8403220 (part 1 of 2)
Source: Rummagene, which extracts columns of genes from supplementary tables. Genes are given as human symbols even where the study used another organism, and not in the table's order.

Column: 13238_2021_852_MOESM3_ESM.xlsx-Sheet1-Unnamed_5
Caption: Supplementary material 3 (XLSX 108 kb)
Genes (869): A2M, AADAT, AARS1, ABCA1, ABCA9, ABCC5, ABCC8, ABI1, ABI3BP, ABLIM1, ABLIM3, ABR, ACBD7, ACLY, ACSM5, ADAM28, ADAMTS17, ADAMTS19, ADAMTS9, ADARB2, ADCY2, ADD3, ADGRB3, ADGRD1, ADGRF3, ADGRG6, ADGRL1, ADGRL2, ADGRL3, ADGRV1, ADK, AEBP2, AFDN, AFF2, AGAP1, AGBL4, AHCTF1, AK5, AKAP12, AKAP13, AKAP6, ALCAM, AMPH, ANGPT1, ANK1, ANK2, ANK3, ANKFN1, ANKRD11, ANKRD44, ANKRD6, ANKS1B, ANO2, ANTXR1, ANTXR2, AOAH, AOPEP, APBA1, APBB1IP, APBB2, APP, ARHGAP12, ARHGAP15, ARHGAP18, ARHGAP20, ARHGAP21, ARHGAP22, ARHGAP24, ARHGAP26, ARHGAP42, ARHGAP6, ARHGEF28, ARHGEF3, ARID5B, ARK2C, ARMH1, ARPP21, ASAP2, ASIC2, ASTN1, ASTN2, ATCAY, ATP9B, B3GALNT2, BAALC, BCAS3, BCL11A, BCL2, BCO2, BMP6, BNC2, BRINP3, BTNL8, C1QL2, C1orf21, C8orf34, C9orf72, CA10, CA8, CACNA1A, CACNA1G, CACNA2D1, CACNA2D3, CACNB2, CACNG2, CACNG3, CACNG4, CADM1, CADM2, CADPS2, CALB2, CALCR, CAMK1D, CAMK2D, CAMK4, CARMIL1, CASD1, CASK, CBFA2T2, CBLN4, CC2D2A, CCBE1, CCDC141, CCDC171, CCDC85A, CCDC91, CCNH, CCSER1, CD4, CD5L, CD74, CDC42BPA, CDH10, CDH12, CDH13, CDH18, CDH2, CDH20, CDH4, CDH7, CDH8, CDK14, CDK17, CDK6, CDK8, CEP85L, CERS6, CHD7, CHN1, CHST11, CHST8, CHST9, CIITA, CLASP2, CLDN11, CLEC12A, CLEC3B, CLEC7A, CLMN, CLMP, CLSTN2, CNDP1, CNKSR2, CNKSR3, CNN3, CNOT2, CNR1, CNTLN, CNTN1, CNTN3, CNTN4, CNTN5, CNTN6, CNTNAP2, CNTNAP4, COL1A1, COL24A1, COL25A1, COL4A2, COL4A5, COL9A2, CPAMD8, CPE, CPEB4, CPED1, CPQ, CRB1, CRTC3, CSF1R, CSMD1, CSMD2, CSMD3, CSNK1G3, CSRP2, CST3, CTNNA1, CTNNA2, CTNNA3, CTNND2, CTTNBP2, CUX1, CYFIP1, DAB1, DCC, DCLK1, DENND11, DGKB, DGKG, DHRS4, DIP2C, DISP3, DLGAP1, DLGAP2, DMD, DNM3, DOCK2, DOCK3, DOCK8, DOCK9, DPP10, DPP6, DPP7, DPY19L1, DPY19L3, DPYD, DSCAM, DTNA, DYNC1I1, EDIL3, EEF2K, EFNA5, EFR3B, EGFR, ELF2, ELMO1, ENAH, ENO4, ENOX1, EPB41L3, EPB41L4B, EPHA3, EPHA4, EPHA5, EPHA6, EPHA7, EPS15, ERBB4, ERBIN, ERC2, EVC, EXPH5, EYA1, EYA2, EYA4, EYS, EZR, FAM135B, FAM149A, FAM149B1, FAM184A, FAM20C, FARP1, FARP2, FAT3, FAT4, FBXL7, FCRL1, FEM1C, FGF12, FGF13, FGF14, FHIT, FIGN, FILIP1, FKBP5, FMNL2, FNIP2, FOXJ3, FOXO1, FREM1, FRMD4B, FRMD5, FRY, FSCN1, FSTL5, GABRA2, GABRB1, GABRB2, GABRG3, GAK, GALNT10, GALNT13, GALNT16, GALNT17, GALNT18, GALNTL6, GAPDH, GARNL3, GARRE1, GAS2, GLDN, GLIPR1L1, GLIS3, GMPS, GNB4, GPC5, GPCPD1, GPM6A, GPM6B, GRB14, GREB1, GRIA1, GRIA2, GRID1, GRID2, GRIK1, GRIK2, GRIK4, GRIN1, GRIN2A, GRIP2, GRM1, GRM5, GRM7, GRM8, GSAP, GSK3B, GSTP1, GUCY1A1, HCN1, HDAC4, HDX, HECW1, HECW2, HEG1, HES6, HIP1, HMGA2, HPSE2, HS6ST3, HSPA8, HYDIN, ICA1, IFNGR1, IFT122, IGSF11, IL1RAPL1, IL6ST, INPP4A, INPP5D, INTU, IPCEF1, IQCJ, IQCJ-SCHIP1, IQSEC1, ITFG2, ITGA2B, ITGA8, ITGAV, ITGB2, ITGBL1, ITPK1, ITPR1, ITPR2, ITPRID1, JPH1, KANK1, KAT2A, KAZN, KCNAB1, KCNB2, KCNH7, KCNIP1, KCNIP4, KCNJ6, KCNMA1, KCNMB4, KCNN2, KCNN3, KCNQ1, KCNQ2, KCNQ5, KCNT2, KCTD8, KDM4C, KDM6A, KHDRBS2, KIF21A, KIF26B, KIFAP3, KIRREL3, KITLG, KLHL2, KLHL23, KLHL32, KLHL5, KMT2E, L3MBTL4, LAMA2, LAMA3, LDB2, LDLRAD3, LHFPL3, LIMCH1, LIPN, LMNTD1, LMO3, LOXL3, LPAR3, LPCAT3, LPL, LRIG1, LRMDA, LRP1, LRP1B, LRP8, LRRIQ1, LRRTM4, LSAMP, LTBP4, LUZP2, LYPD1, LYPD6, MACROD2, MAGI2, MAGI3, MAMDC2, MAML2, MAP3K5, MAP4K4, MAP4K5, MAPK8IP3, MAST4, MBD5, MBP, MCC, MCF2L, MCMDC2, MDGA1, MDGA2, MED12L, MEF2C, MEGF11, MEGF6, MEIS2, MEMO1, MERTK, MGAT4A, MINK1, MIS18BP1, MITF, MLLT10, MMP16, MMS22L, MN1, MOB3B, MPPED2, MPZL1, MRAP2, MRC1, MSANTD3-TMEFF1, MT-ATP6, MT-ND1, MT-ND2, MT-ND4, MTHFD1L, MTUS2, MXI1, MYLK, MYO15B, MYO16, MYO1B, MYO1E, MYO9B, NAALADL2, NAV2, NAV3, NBEA, NCAM1, NCAM2, NECAB1, NEDD4L, NEGR1, NELL1, NELL2, NET1, NFASC, NFIA, NFIB, NFIX, NHSL1, NINJ2, NKAIN2, NKAIN3, NKD2, NLGN1, NLGN4X, NME9, NNAT, NOS1, NOVA1, NOX3, NPAS3, NPFFR2, NR2F1, NR2F2, NRCAM, NREP, NRG1, NRG3, NRP1, NRP2, NRXN1, NRXN3, NTF3, NTM, NTRK3, NWD2, NXPH2, NYAP2, OLFM3, OPCML, OSBPL10, OSBPL11, OSBPL6, PACRG, PADI2, PAK5, PALD1, PALLD, PALM2AKAP2, PALMD, PAM, PAMR1, PARD3, PARD3B, PBX1, PCDH15, PCDH7, PCDH9, PCDHGA4, PCLO, PCNX2, PCNX4, PCP4, PCSK2, PCSK5, PDE1A, PDE1C, PDE2A, PDE3A, PDE3B, PDE4B, PDE4D, PDE9A, PDLIM3, PDZD8, PDZRN3, PDZRN4, PEG3, PEX5L, PGBD5, PHACTR1, PHLDB2, PHLPP1, PIBF1, PICALM, PID1, PIGH, PIK3R1, PIK3R3, PITPNC1, PITPNM3, PKP2, PLAT, PLCB1, PLCB2, PLCB4, PLCH1, PLCL1, PLCXD3, PLD5, PLEKHA5, PLEKHH1, PLEKHH2, PLK5, PLP1, PLPPR1, PLPPR5, PLXDC1, PLXDC2, PLXNA2, PLXNC1, POU2F1, PPFIBP2, PPIA, PPP1R14C, PPP2R2B, PPP3CA, PPP4R4, PRDM16, PREX1, PREX2, PRKAG2, PRKCA, PRKD1, PRKG1, PRKN, PROKR2, PROX1, PRR16, PSD3, PTCH1, PTCH2, PTMA, PTPRD, PTPRG, PTPRK, PTPRM, PTPRN2, PTPRO, PTPRZ1, QDPR, R3HDM1, RAB8B, RALGPS1, RAMP1, RAP1GAP2, RAPGEF5, RARB, RASA1, RASGEF1C, RASGRF1, RBFOX1, RBM20, RBPJ, RCN1, RECK, REEP3, REPS2, RERE, RERG, RFTN1, RFX3, RGS6, RGS7, RHBDL2, RIC3, RIMBP2, RIMS2, RIN2, RIN3, RIPOR2, RIT2, RNF150, RNF207, RNF220, ROBO1, ROBO2, ROR1, ROR2, RORA, RPH3A, RPL41, RPS6KA2, RPS9, RSPO3, RTTN, RYR1, RYR3, SAMSN1, SCG3, SCN2A, SDC2, SDK1, SEL1L3, SEMA3A, SEMA3C, SEMA3E, SEMA5A, SEMA6A, SERF2, SERINC5, SETBP1, SFXN5, SGCD, SGCZ, SGK1, SGSM1, SH3RF1, SH3RF3, SHANK2, SHISA6, SHISA9, SHTN1, SIPA1L2, SIRPA, SKAP2, SKI, SLC11A1, SLC16A14, SLC17A6, SLC1A2, SLC1A3, SLC20A2, SLC22A2, SLC22A23, SLC24A2, SLC24A5, SLC2A11, SLC2A13, SLC35F1, SLC35F4, SLC35F5, SLC39A12, SLC44A1, SLC4A10, SLC5A8, SLC6A1, SLC6A15, SLC7A11, SLC7A5, SLC8A1, SLC9A2, SLCO5A1, SLIT1, SLIT2, SLIT3, SMAP2, SMARCC1, SMARCD3, SMIM35, SNED1, SNRNP70, SNTB1, SNX18, SNX29, SNX31, SOBP, SORBS1, SORBS2, SORCS1, SORCS3, SORL1, SORT1, SOS2, SPAG16, SPARC, SPARCL1, SPATS2L, SPEF2, SPIRE1, SPMIP2, SPOCK1, SPOCK3, SPON1, SPRED2, SPTBN4, SRGAP1, SSBP2, ST18, ST6GAL2, ST6GALNAC3, ST6GALNAC5, STAB1, STAC2, STX6, STXBP5L, STXBP6, SUSD4, SV2B, SYN2, SYN3, SYNE1, SYNPO2, SYT1, SYT10, SYT14, SYT4, SYTL5, TACC1, TAFA1, TAFA2, TANC1, TANC2, TBPL1, TCF12, TCF4, TCF7L1, TEAD1, TEC, TENM2, TENM3, TFCP2L1, TG, THSD7A, THSD7B, TIPE3, TLL1, TMCC3, TMEFF2, TMEM114, TMEM132B, TMEM156, TMEM178B, TMTC1, TMTC2, TMTC4, TNFRSF21, TNIK, TOX, TP53I13, TREM2, TRPC1, TRPM3, TRPS1, TSHZ3, TSPAN18, TTC39C, TTYH2, TUBA1B, TXNIP, UBB, UBE2E3, UBE2H, UBL3, UCHL1, UGGT2, UNC13C, UNC5C, UNC5D, USH1C, USP34, VAT1L, VAV3, VCAN, VRK1, VWF, WDR86, WIF1, WSB1, XIRP2, XKR4, XKR6, XPR1, XYLT1, YAF2, YWHAQ, ZBTB16, ZBTB18, ZBTB20, ZC3H12C, ZEB1, ZEB2, ZFAND4, ZFHX2, ZFP36, ZFPM2, ZHX3, ZMAT4, ZNF423, ZNF462, ZNF536, ZNF618, ZNF704, ZNF804A, ZNF804B, ZNF827, ZSWIM6

Column: 13238_2021_852_MOESM4_ESM.xlsx-Young-specific-Unnamed_2
Caption: Supplementary material 4 (XLSX 225 kb)
Genes (111): ADORA2A, ADORA2B, ADRB2, ANGPT2, AXL, BDNF, BMP7, CADM1, CADM3, CALCB, CD160, CD2, CD44, CD46, CD74, CD80, CDH1, CEACAM1, CLEC2B, COL11A1, COL12A1, COL14A1, COL18A1, COL19A1, COL24A1, COL27A1, COL28A1, COL4A1, COL4A3, COL4A5, COL5A1, COL5A2, COL5A3, COL6A2, COL9A2, COPA, CRTAM, CSF1, CSPG4, CX3CR1, DLL3, DPP4, EDA, EFNA1, EFNA3, EFNA4, EFNA5, EFNB2, EGFR, EPHA2, EPHA3, EPHA4, ERBB3, F10, FAM3C, FGF1, FGF10, FGF2, FGFR1, FGFR2, FGFR3, FLT1, FN1, FZD6, GLRA2, GRIN2A, GRIN2D, GRN, GRP, JAG1, JAM2, KIT, LAMA3, LAMC1, LAMP1, NECTIN1, NECTIN2, NOTCH1, NOTCH3, NRG1, NRP1, NRP2, NTF3, PDGFA, PDGFB, PDGFRA, PLAUR, PROS1, PTN, PVR, SEMA5A, SIRPA, SPP1, TEK, TG, TGFB2, THBS1, THY1, TNC, TNFRSF10A, TNFRSF1A, TNFRSF1B, TNFSF10, TNFSF12, TNFSF13, TTR, VCAM1, VEGFA, VIP, WNT4, WNT5A

Column: 13238_2021_852_MOESM4_ESM.xlsx-Young-specific-Unnamed_3
Caption: Supplementary material 4 (XLSX 225 kb)
Genes (92): ADGRV1, ALOX5AP, ANGPT1, ANTXR1, APP, ASGR1, AXL, BMP2, BMP5, BMP6, BMP7, BMPR1A, CADM1, CALCR, CD22, CD274, CD44, CD47, CD58, CEACAM8, CKLF, CLEC2D, COPA, CX3CL1, CXCL12, DPP4, EDAR, EFNA4, EFNB1, EFNB3, ENTPD1, EPB41L1, EPHA4, EPHA5, EPHA7, FAM3C, FAS, FGF7, FGF9, FGFR1, FGFR2, FLT1, FZD3, GAS6, GRIN2B, GRN, GRPR, IL15RA, IL16, INHBA, JAG1, JAG2, JAM3, KDR, KITLG, KLRF1, KLRG1, LGR4, LSR, NAMPT, NCAM1, NECTIN3, NETO2, NOTCH2, NOTCH3, NRG1, NTRK2, NTRK3, PDGFC, PDGFRA, PGF, PLXNB3, PTPRZ1, RIPK1, ROR1, ROR2, SEMA3C, SIRPA, SLAMF1, SLC7A1, SMO, SORT1, TEK, TGFBR3, TNFRSF10D, TNFRSF25, TNFSF10, TYRO3, VEGFA, VEGFB, WNT4, WNT5A

Column: 13238_2021_852_MOESM4_ESM.xlsx-Old-specific-Unnamed_2
Caption: Supplementary material 4 (XLSX 225 kb)
Genes (111): ADORA1, ADRB2, AXL, BDNF, BMP2, BMP7, CADM1, CADM3, CD160, CD226, CD28, CD46, CD48, CD55, CD6, CD74, CD99, CDH1, CEACAM1, COL11A1, COL14A1, COL16A1, COL18A1, COL19A1, COL1A2, COL20A1, COL21A1, COL24A1, COL4A1, COL4A2, COL4A3, COL4A5, COL4A6, COL5A2, COL9A1, CRTAM, CSF1, CSF1R, DLL4, EDA, EFNA5, EFNB2, EGFR, ERBB3, ERBB4, F10, FGF1, FGF10, FGF2, FGF7, FGFR1, FGFR2, FGFR3, FLT1, FLT3, FLT4, FN1, GFRAL, GLRA2, GPR37L1, GRIN2A, ICAM1, IGF1, INHA, JAG1, JAM2, JAM3, KDR, KIT, LAMP1, LGR4, LGR5, MERTK, NCAM1, NECTIN1, NECTIN2, NOTCH1, NOTCH2, NOTCH3, NRG1, NRG2, NRG3, NRP1, NRP2, PDGFA, PDGFB, PDGFRA, PECAM1, PLAUR, PLD2, PLXNB1, PROS1, PTN, PVR, RSPO2, SPP1, TGFB1, TGFB2, TGFB3, TNFRSF10B, TNFRSF1A, TNFRSF1B, TNFSF10, TNFSF12, TNFSF13, TTR, TYRO3, VEGFA, VEGFD, WNT2B, WNT7A

Column: 13238_2021_852_MOESM4_ESM.xlsx-Old-specific-Unnamed_3
Caption: Supplementary material 4 (XLSX 225 kb)
Genes (109): ACKR1, ADGRE5, ADGRV1, ALCAM, ALK, APP, ARF1, AXL, BDNF, BMP2, BMP5, BMP6, BMP7, BMPR1A, CADM1, CADM3, CADM4, CD226, CD244, CD38, CD80, CD83, CD86, CD96, CEACAM8, CELSR3, CKLF, COPA, CSF1, DLL3, DLL4, EDAR, EFNB1, EFNB2, EFNB3, ENTPD1, EPB41L1, EPHA4, EPHA5, EPHB1, EPHB3, EPHB4, ERBB4, F11R, FAM3C, FGF7, FGF9, FGFR1, FGFR2, FGFR3, FLT1, FLT3LG, FLT4, FZD4, GAS6, GDF15, GRIN2B, GRN, IL16, INHBA, JAG1, JAG2, JAM3, KDR, KITLG, LDLR, LGR4, LSR, MRC1, NCAM1, NECTIN1, NECTIN2, NECTIN3, NETO2, NOTCH1, NOTCH2, NOTCH3, NRG1, NRG4, NTRK2, PDGFC, PDGFRA, PILRA, PSAP, PTPRR, PTPRS, PTPRZ1, RIPK1, RSPO2, RSPO3, SEMA3A, SEMA3C, SEMA3F, SEMA4D, SIRPA, SLC7A1, SMO, SORT1, TGFB1, TGFBR3, TNFRSF10D, TNFRSF1A, TNFRSF25, TNFSF10, TYRO3, VEGFA, VEGFB, VEGFC, XPR1

Column: 13238_2021_852_MOESM5_ESM.xlsx-Neurogenic_lineage-Top_500_differentially_expressed_genes_q_value_1e-4_along_the_pseudotime_of_neurogenic_lineage_cells
Caption: Supplementary material 5 (XLSX 28 kb)
Genes (472): AASS, ABCA1, ABTB2, ACACB, ACBD7, ACSBG1, ACSS3, ACTN1, ADAM23, ADAMTS16, ADAMTS3, ADAMTS9, ADCY1, ADD3, ADGRA3, ADGRL2, ADGRV1, ADIRF, AGBL4, AGT, AHCYL1, AHI1, AK5, AKAP13, AKR1C1, ALDH1L1, ALDH2, ALPK3, ANGPT1, ANK3, ANO3, ARHGAP20, ARHGAP24, ARHGAP31, ARHGAP42, ARHGAP5, ARHGEF10L, ARHGEF26, ARPP21, ASAP3, ATP10B, ATP13A4, ATP1A4, ATP2B1, ATRNL1, B4GALNT3, BBOX1, BCAN, BCAR3, BCL6, BMPR1B, BNC2, BOC, C1orf198, C2orf72, CA8, CACNA1C, CACNA1D, CACNA2D1, CADPS2, CAMK2A, CAMK4, CARMIL1, CBS, CCDC88C, CCSER1, CD38, CD81, CD99, CDC14A, CDH12, CDH18, CDHR3, CDK14, CHD5, CHST11, CHSY3, CLIC4, CLSTN2, CLU, CNKSR2, CNKSR3, CNN3, CNTFR, CNTNAP2, CNTNAP5, COL27A1, COL4A5, COL5A1, COL9A2, CPNE4, CPT1A, CRB1, CSMD1, CSMD3, CSPG5, CSRP1, CTNNA1, CYP27A1, CYP2J2, DAAM2, DENND2A, DGKI, DLGAP2, DNM1, DOCK1, DOCK5, DPP6, DSCAM, DYNC1I1, EDIL3, EFS, EGFR, ELOVL2, EPHA3, EPHA4, EPHA5, EPHA6, EPHX2, EPS8, ERBB4, ERBIN, ERC2, ETNPPL, EXOC6, EYA1, F3, FADS2, FAM107A, FAM81A, FAT1, FAT3, FAXDC2, FBXL7, FBXW7, FERMT2, FGD4, FGD6, FGF12, FGF2, FGFR1, FGFR2, FGFR3, FKBP5, FNBP1, FOLH1, FOXP2, FRMPD4, FSTL4, GABBR1, GABBR2, GABRB2, GABRB3, GABRG1, GABRG2, GABRG3, GALNT17, GALNT9, GLI3, GLIS3, GLUL, GPAM, GPM6A, GPR158, GPR37L1, GPT, GRAMD1C, GRAMD2B, GRB14, GRIA2, GRIA3, GRIK2, GRIN2B, GRM1, GRM5, GRM7, GRM8, GSN, GUCY1A2, HCN1, HECW1, HECW2, HEPACAM, HEPH, HES1, HHIPL1, HIP1, HOMER1, HOPX, HRH2, HSDL2, HSPA12A, HSPB8, HTRA1, ICA1, ID3, ID4, IGSF21, IL17RB, IL1RAPL1, INPPL1, IQCJ, IQCJ-SCHIP1, IRAG1, ITGA6, ITGAV, ITPKB, ITPR1, ITPR2, JCAD, KANK1, KAT2B, KBTBD12, KCNB2, KCND2, KCND3, KCNH1, KCNH3, KCNH5, KCNH7, KCNIP1, KCNIP4, KCNJ3, KCNJ6, KCNK1, KCNMA1, KCNQ5, KCTD16, KHDRBS2, KHDRBS3, KLF15, KSR2, LDB2, LFNG, LGR4, LIFR, LIN7A, LMNTD1, LMO2, LNX1, LPP, LRFN5, LRIG1, LRP4, LUZP2, MAML2, MAP1B, MCTP1, MDGA2, MEGF10, MFGE8, MICAL2, MID1, MITF, MLIP, MMD2, MMP16, MOXD1, MTMR10, MYBPC1, MYO10, MYO1E, MYO5C, NAALADL2, NACC2, NAV3, NCKAP5, NCOR2, NDRG2, NELL1, NELL2, NFE2L2, NFIA, NGEF, NHSL1, NKAIN2, NKAIN3, NOTCH1, NOTCH2, NPAS3, NRG1, NRXN3, NTM, NWD2, OAF, ODF2, OLAH, OLFM3, OPCML, OPHN1, OPN3, OSBPL10, OSMR, PADI2, PAMR1, PAPLN, PAPSS2, PARD3, PARD3B, PAX6, PCLO, PCNX2, PDE10A, PDE1A, PDE2A, PDE3A, PDE4D, PDE5A, PDGFRB, PDK4, PDLIM5, PELI2, PEX5L, PFKFB3, PHGDH, PHKA1, PHKG1, PHYHD1, PLCD1, PLCE1, PLEKHA7, PLEKHB1, PLXNB1, PLXNB3, POFUT3, PON2, PON3, POU6F2, PPFIA2, PPP1R17, PPP1R3C, PRCP, PRDM16, PRELP, PREX2, PRICKLE1, PRKCQ, PRKG1, PRR16, PSD2, PTGDS, PTN, PTPRB, PTPRN2, PTPRR, PTPRZ1, RALYL, RANBP3L, RAPGEF4, RAPGEF5, RASSF4, RASSF8, RCN1, RERG, RFTN2, RFX4, RGMA, RGS20, RHOBTB3, RIMS1, RIMS2, ROBO2, RP1, RXFP1, RYR2, RYR3, S100B, SASH1, SAT1, SATB2, SCARA3, SCD5, SCN2A, SCN3A, SCN8A, SDC2, SDS, SEC24D, SEMA3B, SEMA3E, SERPINE2, SH3GL2, SH3PXD2B, SHANK2, SLC15A2, SLC1A2, SLC1A3, SLC24A2, SLC28A1, SLC35F3, SLC38A11, SLC39A12, SLC44A3, SLC4A10, SLC4A4, SLC6A1, SLC7A11, SLC9A9, SLCO1C1, SLIT3, SNTB1, SNTG1, SORBS2, SORCS1, SORCS3, SOX2, SOX5, SOX6, SPARC, SPARCL1, SPON1, SRRM4, ST6GALNAC3, STAMBPL1, STOM, STON2, STXBP5L, SV2B, SVOP, SYN2, SYT1, SYT7, TAFA1, TCF7L2, TENM2, TESPA1, TGFB2, TMEFF2, TMEM108, TMEM132C, TMEM164, TMEM178B, TMEM47, TMPRSS5, TMTC2, TNC, TNIK, TNR, TNS3, TOX, TP53BP2, TPCN1, TPD52L1, TRPC5, TRPS1, TSC22D4, TTC23, TTLL7, TUBB2B, TXNIP, UNC79, USP54, UTRN, VEGFA, VWC2L, WASF1, WDR49, WIF1, WLS, WWTR1, XIRP2, XKR4, XKR6, YAP1, ZBTB20, ZCCHC24, ZFHX4, ZFP36L1, ZHX2, ZMAT4, ZNF385B, ZNF608

Column: 13238_2021_852_MOESM5_ESM.xlsx-OL_lineage-Top_500_differentially_expressed_genes_q_value_1e-4_along_the_pseudotime_of_oligodendrocyte_lineage_cells
Caption: Supplementary material 5 (XLSX 28 kb)
Genes (475): A2M, ABCA8, ABCC4, ABHD17B, ABR, ADAM28, ADAP2, ADCY7, AGPAT4, AIM2, AKAP13, ANK3, ANKRD28, ANKRD44, ANKS1A, ANLN, ANO2, AOAH, AP1B1, APBB1IP, APBB2, APCDD1, APOE, ARAP2, ARHGAP15, ARHGAP22, ARHGAP24, ARHGAP25, ARHGAP26, ARHGAP31, ARHGAP4, ARHGAP45, ARHGEF6, ARID3A, ARPC1B, ARPC2, ARRB1, ARRB2, ASTN2, ATG4C, ATP8A1, ATP8B4, AXL, AZIN2, BATF3, BCAS1, BICC1, BIN2, BLNK, BRINP2, BRINP3, BTG2, C10orf90, C1QA, C3, CACNA1A, CALB2, CAMK1D, CAPZB, CARD11, CD5L, CD74, CD84, CD86, CDC42BPA, CDH13, CDH20, CDK19, CELF2, CERS6, CHST11, CLCN5, CLDN11, CLIC4, CLIP4, CLMN, CMIP, CMKLR1, CNKSR3, CNN3, CNTN2, CNTNAP2, COL4A5, COTL1, CPED1, CREB5, CSF1R, CSMD1, CST3, CTNNA3, CTSC, CTSH, CTSS, CUX2, CX3CR1, CYFIP1, CYP7B1, CYRIA, DAAM2, DAB2, DCC, DENND3, DGKG, DIAPH2, DISC1, DLGAP1, DNAJC6, DOCK1, DOCK11, DOCK2, DOCK5, DOCK8, DOCK9, DPP10, DSCAM, DSCAML1, EDIL3, ENO4, ENOX1, ENPP2, ENTPD1, EPB41L4A, ERMN, ETV6, EVL, FA2H, FAM13C, FAM149A, FCGRT, FCHSD2, FGD2, FGD3, FGD4, FGF14, FGFR1, FGFR2, FHOD1, FLI1, FMN1, FMNL3, FNBP1L, FNDC3B, FOLH1, FOXN3, FRMD4A, FRMD5, FYB1, GAB1, GAB3, GALNT10, GALNTL6, GCNT2, GNAO1, GNG2, GPCPD1, GPM6A, GPM6B, GRIA1, GRIA4, GRIK1, GRIN2B, GRM5, GUCY1A1, GYPC, HAPLN2, HCK, HDAC9, HECW2, HHIP, HIP1, HOOK1, HPGDS, IFI16, IFNGR1, IFNGR2, IGSF11, IL13RA1, IL18, IL1RAPL1, IL4R, IL6R, INPP4B, INPP5D, IPCEF1, IRF8, ITGA2, ITGAM, ITGB5, JAK2, KCND2, KCNH8, KCNIP1, KCNIP4, KCNK10, KCNK13, KCNMA1, KCNQ3, KDM7A, KIF1B, KIRREL3, KLF12, KYNU, LANCL1, LAPTM5, LCP2, LDB2, LDLRAD4, LGI3, LGMN, LHFPL2, LMO2, LPCAT2, LPGAT1, LPIN2, LRCH1, LRMDA, LRP1, LRP11, LRP1B, LRRK1, LRRK2, LRRTM4, LUZP2, LY86, LYN, MAGI2, MAN1A1, MAN1C1, MAN2B1, MAP3K1, MAP3K5, MAP4K5, MAP7, MAST4, MCF2L, MED12L, MEF2A, MEF2C, MEGF10, MERTK, MGLL, MMP16, MNDA, MOBP, MOG, MRC1, MRC2, MS4A7, MSANTD3-TMEFF1, MT-ATP6, MT-ND1, MT-ND2, MT-ND4, MTHFD1L, MYO15B, MYO1D, MYRF, NAALADL2, NAV2, NAV3, NBL1, NCAM2, NCF2, NCKAP1L, NEK10, NEK4, NEO1, NETO2, NFASC, NFATC2, NKAIN2, NKAIN3, NOTCH2, NRCAM, NRG1, NRG3, NRP2, NRROS, NRXN1, NRXN3, NXPH1, OLR1, OPALIN, OPCML, OSBP2, OTUD7A, OXR1, PACSIN2, PALD1, PALM2AKAP2, PARP14, PARP8, PCDH9, PDE3B, PDE4B, PDE8A, PEX5L, PFKFB3, PGM5, PHLDB1, PIK3AP1, PIK3CD, PIK3R5, PIP4K2A, PITPNC1, PKN1, PLA2G4A, PLA2R1, PLCB1, PLCB2, PLCG2, PLCL1, PLCL2, PLD5, PLLP, PLP1, PLXDC2, PMEPA1, POU2F2, PPP1R16B, PPP2R2B, PRCP, PRKAG2, PRKCB, PRUNE2, PSD3, PSMA1, PTK2, PTPRC, PTPRD, PTPRG, PTPRK, PTPRM, PTPRO, PTPRZ1, PXK, QDPR, RAB11FIP4, RAB31, RALYL, RAPGEF1, RAPGEF5, RASGEF1C, RBFOX1, RBM47, RBMS1, RCSD1, RETREG1, RGS10, RHBDF2, RHOJ, RHOU, RIMS2, RIN2, RNASET2, RNF220, ROBO2, RTTN, RUNX2, SASH1, SAT1, SCMH1, SCML4, SCN1B, SDK1, SECISBP2L, SESN3, SFMBT2, SGK1, SH3BGRL, SH3GL3, SH3RF3, SHROOM4, SIK3, SIPA1L2, SIRPB2, SKAP2, SLA, SLAIN1, SLC11A1, SLC15A2, SLC18B1, SLC1A2, SLC22A23, SLC24A2, SLC24A3, SLC2A13, SLC2A5, SLC35F1, SLC37A2, SLC44A1, SLC4A7, SLC5A11, SLC8A1, SLCO2B1, SLCO3A1, SMAD3, SMAP2, SMIM35, SMOC1, SNX29, SORL1, SP100, SP110, SP140, SPOCK3, SRCIN1, ST18, ST6GAL1, ST6GALNAC3, ST8SIA4, STAB1, STK39, STMN4, SUSD4, SWAP70, SYK, SYNDIG1, TBC1D14, TBC1D4, TBC1D9, TBXAS1, TEC, TENM2, TEP1, TF, TG, TGFB1, TGFBR1, TGFBR2, TIAM1, TJP1, TLE3, TMC7, TMEFF2, TMEM156, TMIGD3, TMTC1, TMTC2, TNFRSF1B, TNFRSF21, TNR, TNRC18, TP53I13, TREM2, TRIM2, TRIM22, TRIO, TRPM3, TSHZ2, TSPAN14, TTLL7, TTYH2, UBAC2, UBASH3B, UGT8, UNC5C, UNC5D, USP54, UST, VAV1, VAV3, VCAN, VSIR, VWF, WDFY4, XKR4, ZDHHC14, ZDHHC20, ZEB1, ZFP36L1, ZFP36L2, ZNF516, ZNF536, ZNF804A

Column: 13238_2021_852_MOESM6_ESM.xlsx-Step2_regulonTargetsInfo-Transcription_factors_in_aging-related_differentially_expressed_genes_of_NSC_and_TAPC_in_monkey_hippocampus
Caption: Supplementary material 6 (XLSX 50 kb)
Genes (18): BCL11A, FOXJ3, FOXO1, KAT2A, MXI1, NFIX, NR2F2, POU2F1, RBPJ, RORA, TBPL1, TCF12, TCF4, TCF7L1, TEAD1, TF, ZEB1, ZMAT4

Column: 13238_2021_852_MOESM6_ESM.xlsx-Step2_regulonTargetsInfo-Unnamed_1
Caption: Supplementary material 6 (XLSX 50 kb)
Genes (399): ABCA1, ABLIM1, ABR, ACBD7, ACLY, ADAMTS9, ADARB2, ADCY2, ADD3, AEBP2, AFF2, AGBL4, AHCTF1, AKAP12, AKAP13, ANK1, ANK2, ANKFN1, ANKRD11, ANKRD44, ANTXR1, ANTXR2, APBA1, APBB2, ARHGAP15, ARHGAP18, ARHGAP24, ARHGAP42, ARHGAP6, ARK2C, ARPP21, ATP9B, BAALC, BCAS3, BCL11A, BCL2, BMP6, BNC2, C1orf21, CACNA1G, CACNA2D1, CACNA2D3, CACNB2, CACNG3, CADM1, CADM2, CADPS2, CALB2, CASD1, CASK, CBFA2T2, CBLN4, CCDC85A, CDH10, CDH12, CDH13, CDH18, CDH7, CDH8, CDK6, CDK8, CHD7, CHST11, CLMN, CNKSR2, CNKSR3, CNN3, CNOT2, CNR1, CNTN3, CNTN4, CNTN5, CNTN6, CNTNAP2, CNTNAP4, COL24A1, COL25A1, COL4A5, COL9A2, CPE, CPEB4, CRB1, CSMD1, CSNK1G3, CTNNA1, CTNNA3, CTTNBP2, DCC, DCLK1, DGKB, DGKG, DLGAP1, DMD, DNM3, DOCK2, DPP6, DSCAM, DTNA, DYNC1I1, EFNA5, EGFR, ELF2, ELMO1, ENOX1, EPB41L3, EPHA3, EPHA4, EPHA6, ERBB4, EYA1, EYA4, EZR, FAM135B, FAM184A, FAT4, FBXL7, FGF12, FGF13, FGF14, FIGN, FKBP5, FMNL2, FNIP2, FOXJ3, FOXO1, FREM1, FRMD5, FRY, FSTL5, GABRA2, GALNTL6, GARNL3, GAS2, GLIS3, GPC5, GPM6A, GPM6B, GRIA2, GRID1, GRID2, GRIK2, GRIK4, GRM5, GRM7, GRM8, GSK3B, HCN1, HDAC4, HECW2, HEG1, HES6, HS6ST3, IL1RAPL1, IQCJ-SCHIP1, IQSEC1, ITGA2B, ITGA8, ITGAV, ITPR2, JPH1, KAT2A, KCNAB1, KCNB2, KCNH7, KCNIP4, KCNJ6, KCNMB4, KCNN2, KCNN3, KCNT2, KDM4C, KDM6A, KHDRBS2, KIF21A, KIF26B, KIRREL3, KITLG, KLHL23, KLHL32, KLHL5, LDB2, LHFPL3, LIMCH1, LMO3, LPAR3, LPCAT3, LRIG1, LRP1B, LRP8, LUZP2, LYPD6, MAGI3, MAMDC2, MAML2, MAP4K4, MARCHF1, MARCHF3, MARCHF4, MAST4, MBD5, MCC, MDGA1, MDGA2, MEGF11, MEIS2, MLLT10, MMP16, MMS22L, MN1, MPPED2, MRAP2, MTUS2, MXI1, MYLK, MYO16, MYO1B, NAALADL2, NAV2, NAV3, NECAB1, NELL2, NFASC, NFIA, NFIB, NFIX, NHSL1, NKAIN2, NLGN1, NOS1, NOVA1, NPAS3, NR2F1, NR2F2, NRCAM, NRG1, NRG3, NRP1, NRP2, NRXN1, NRXN3, NTF3, NTM, OLFM3, OSBPL6, PACRG, PALLD, PALM2AKAP2, PARD3, PARD3B, PCDH15, PCDH7, PCDH9, PCSK2, PCSK5, PDE1C, PDE2A, PDE3A, PDE4D, PDLIM3, PDZRN3, PDZRN4, PHACTR1, PHLDB2, PHLPP1, PIK3R1, PIK3R3, PITPNC1, PLCH1, PLD5, PLXNA2, POU2F1, PPP2R2B, PRDM16, PRKD1, PRKG1, PROX1, PRR16, PSD3, PTCH1, PTCH2, PTMA, PTPRM, PTPRO, RAB8B, RAMP1, RARB, RASA1, RASGRF1, RBFOX1, RBM20, RBPJ, RERE, RFTN1, RFX3, RGS6, RNF220, ROBO1, ROBO2, RORA, RPH3A, RPS6KA2, RSPO3, RYR3, SCG3, SCN2A, SDK1, SEMA3C, SEMA3E, SEMA5A, SGCD, SGK1, SH3RF1, SIPA1L2, SLC17A6, SLC1A2, SLC20A2, SLC22A23, SLC35F1, SLC35F4, SLC35F5, SLC39A12, SLC44A1, SLC4A10, SLC6A1, SLC7A11, SLC8A1, SLCO5A1, SLIT2, SMARCD3, SNTB1, SNX18, SOBP, SORBS1, SORBS2, SORCS1, SORCS3, SORL1, SORT1, SOS2, SPARCL1, SPATS2L, SPIRE1, SPOCK3, SPON1, SPRED2, SRGAP1, ST6GAL2, ST6GALNAC5, STAC2, STX6, STXBP5L, SYNPO2, SYT1, SYT14, SYT4, SYTL5, TAFA1, TAFA2, TCF12, TCF4, TCF7L1, TEAD1, THSD7A, THSD7B, TIPE3, TMTC4, TNIK, TOX, TRPM3, TTYH2, UBE2E3, UBE2H, UBL3, UGGT2, UNC5C, UNC5D, USP34, VAT1L, VAV3, VCAN, VRK1, WSB1, XIRP2, XKR4, XKR6, XPR1, YWHAQ, ZBTB20, ZEB1, ZFHX2, ZFPM2, ZHX3, ZMAT4, ZNF462, ZNF536, ZNF618, ZNF804A, ZNF804B, ZNF827

Column: 13238_2021_852_MOESM7_ESM.xlsx-Sheet1-Gene_sets_used_in_this_study
Caption: Supplementary material 7 (XLSX 25 kb)
Genes (29): ACHE, APOD, APP, BCL2, CAMKMT, GRIA1, HMOX1, HTR1A, HTR7, IL1B, IL1RN, KL, MAPT, MECP2, MICU1, NF1, PDE1B, PNOC, POR, PRKN, PSEN1, SIGMAR1, SLC17A6, SLC17A7, SYP, TH, TLR4, TRH, VEGFA

Column: 13238_2021_852_MOESM7_ESM.xlsx-Sheet1-Unnamed_1
Caption: Supplementary material 7 (XLSX 25 kb)
Genes (44): ACHE, AKAP5, APP, AVP, BCL2, CALY, CHD1, CHRM1, CHRNA7, COMT, DRD2, GABRA5, GIT1, GRPR, HLA-DPB1, HRH3, HTR1A, HTR6, HTR7, IGF2, IL1B, INS, KL, LNPEP, MAGI2, MAPT, MDK, MIF, NPY, NQO2, PNOC, PRKN, PSEN1, REL, SIGMAR1, SLC17A6, SLC17A7, SLC6A3, SLC6A4, SPHK2, STAT3, SYP, TRPV4, VEGFA

Column: 13238_2021_852_MOESM7_ESM.xlsx-Sheet1-Unnamed_2
Caption: Supplementary material 7 (XLSX 25 kb)
Genes (91): A2M, ABCA7, ABI3, ACE, ACHE, ADAM10, ADAMTS1, AMFR, APOC1, APOE, APP, ARC, ATP5F1A, BACE1, BAX, BCHE, BCL2, BDNF, BIN1, CALM1, CASP3, CASS4, CD2AP, CD33, CHRNA7, CHRNB2, CLU, CR1, CRH, CST3, CYP2D6, CYP46A1, DHCR24, DPYSL2, EIF2S1, ENO1, EPHA1, ESR1, F2, GAPDHS, GSK3B, HFE, HLA-DRB5, HMOX1, IDE, IGF1, IGF1R, IGF2, IGF2R, IL1B, INPP5D, INS, INSR, IQCK, LEP, MAOB, MAPT, MPO, MS4A4A, MTHFR, NCSTN, NECTIN2, NOS3, NPY, PCDH11X, PGRMC1, PICALM, PLAU, PLCG2, PPARG, PRNP, PSEN1, PSEN2, PYY, RELN, SLC2A4, SLC30A4, SLC30A6, SOD2, SORL1, TF, TFAM, TNF, TOMM40, TPI1, TPP1, TREM2, UNC5C, VEGFA, VSNL1, WWOX

Column: 13238_2021_852_MOESM7_ESM.xlsx-Sheet1-Unnamed_3
Caption: Supplementary material 7 (XLSX 25 kb)
Genes (83): ABCB1, ADARB2, AIF1, ATP13A2, BAG5, BDNF, BST1, CEACAM6, CNTNAP2, COL19A1, CP, CYP2D6, CYP2E1, DDC, DDIT4, DNM1L, DRAXIN, DRD1, DRD2, EDN1, ENO2, FBP1, FCER2, FGB, GAK, GBA1, GDNF, GFAP, GPX1, GSTA4, GSTM1, GSTP1, HBG1, HFE, HGF, HLA-DRA, HLA-DRB5, HMOX1, HSPA1A, HSPA9, IGF1R, IGF2, IGF2R, IL6, INS, INSR, KCNJ4, LRRK2, MAG, MAOA, MAOB, MAP2, MAP3K5, MAPT, MTA1, MTHFR, NCAPG2, NECTIN2, NGF, NOS1, NQO1, PARK7, PINK1, PPARGC1A, PRKN, RPL14, RPL23A, RPL6, RPS8, SLC18A2, SLC2A14, SLC30A10, SLC6A3, SNCA, SOD1, SOD2, TALDO1, TCL1B, TH, TMEM230, TNF, TRPM2, VPS35

Column: 13238_2021_852_MOESM7_ESM.xlsx-Sheet1-Unnamed_4
Caption: Supplementary material 7 (XLSX 25 kb)
Genes (234): AAAS, ABCA7, ACTR2, ADCY1, ADCY3, ADCY8, ADGRB3, ADGRF1, AFF2, AGER, AMFR, APOE, APP, ARC, ARF4, ARL6IP5, ASIC1, ATAD1, ATP1A2, ATP8A1, ATXN1, ATXN1L, B2M, B4GALT2, BCHE, BDNF, BRINP1, BRSK1, BTBD9, BTG2, C1QL1, CALB1, CAMK4, CASP3, CCK, CCL11, CDK5, CEBPB, CHRNA7, CHRNB2, CIC, CLDN5, CLN3, CLN8, CNR1, CNTNAP2, CPEB3, CREB1, CRH, CRHBP, CRTC1, CTNS, CUX2, CX3CR1, DBH, DCANP1, DDHD2, DKK1, DLG4, DRD1, DRD2, DRD3, DRD5, EGFR, EGR2, EIF2AK4, EIF4A3, EIF4EBP2, EN1, EP300, EPHB2, FEN1, FGF13, FOS, FOSL1, FOXB1, FOXO6, FYN, FZD9, GABRA5, GALR2, GALR3, GATM, GHSR, GIP, GIT1, GM2A, GPR88, GPRASP3, GRIA1, GRIN1, GRIN2A, GRIN2B, GRM5, GRPR, HIF1A, HRH1, HTR2A, HTT, IFT20, INSR, ITGA3, ITGA5, ITPR3, JPH3, JUN, KALRN, KAT2A, KCNK10, KCNK2, KCNK4, KIT, KLK8, KRAS, LDLR, LGMN, LHX8, LILRB2, LMX1A, LRRN4, MAP1A, MAPK1, MAPK8IP2, MAPT, MECP2, MEF2C, MEIS2, MME, MTOR, MUSK, NCSTN, NDRG4, NETO1, NEUROD2, NEUROG1, NF1, NFATC4, NGF, NLGN3, NLGN4X, NLGN4Y, NPAS4, NPS, NPTN, NPTX2, NQO2, NRGN, NRXN1, NRXN2, NRXN3, NTF3, NTF4, NTRK1, NTRK2, NTSR1, OXT, OXTR, PAFAH1B1, PAIP2, PAK5, PAK6, PDE1B, PIAS1, PICALM, PJA2, PLCB1, PLK2, PPP1R1B, PPP1R9B, PPP3CB, PRKAR1B, PRKAR2B, PRKCG, PRKCZ, PRKN, PRNP, PRRT1, PSEN1, PTCHD1, PTEN, PTN, PTPRZ1, RAG1, RASGRF1, RGS14, RIC8A, RPS6KB1, S100B, SCN2A, SERPINF1, SGK1, SHANK1, SHANK2, SHANK3, SHISA7, SLC11A2, SLC12A5, SLC1A1, SLC24A2, SLC2A4, SLC6A1, SLC6A4, SLC7A11, SLC8A2, SLC8A3, SNAP25, SORCS3, SRF, STRA6, SYNGAP1, SYNJ1, SYT11, TAC1, TACO1, TACR2, TAFA2, TANC1, TBR1, TH, THRA, TIFAB, TLR2, TMOD2, TNR, TPBG, TTBK1, TTC36, UBA6, UCN, VDAC1, VIP, VLDLR, YTHDF1, ZNF385A

Column: 13238_2021_852_MOESM7_ESM.xlsx-Sheet1-Unnamed_5
Caption: Supplementary material 7 (XLSX 25 kb)
Genes (318): ADGRA2, AMER1, AMER2, AMER3, ANKRD6, APC, APC2, APOE, ASPM, AXIN1, AXIN2, BAMBI, BCL9, BCL9L, BICC1, BMAL1, BMP2, BTRC, CAPRIN2, CAV1, CCAR2, CCNY, CDH2, CDH3, CDK14, CHD8, COL1A1, CSNK1A1, CSNK1A1L, CSNK1D, CSNK1E, CSNK1G1, CSNK1G2, CSNK1G3, CTDNEP1, CTHRC1, CTNNB1, CTNND1, CTNND2, CUL3, CYLD, DAAM2, DAB2, DAB2IP, DACT1, DACT3, DAPK3, DDIT3, DDX3X, DIXDC1, DKK1, DKK2, DKK3, DKK4, DKKL1, DLX5, DRAXIN, DVL1, DVL2, DVL3, EDA, EGF, EGFR, EGR1, EMD, FAM53B, FERMT1, FGF10, FGF8, FGF9, FGFR2, FOLR1, FOXO1, FOXO3, FRAT1, FRAT2, FRZB, FUZ, FZD1, FZD10, FZD2, FZD3, FZD4, FZD5, FZD6, FZD7, FZD8, FZD9, G3BP1, GATA3, GID8, GLI1, GLI3, GNAQ, GPC3, GPRC5B, GREM1, GSK3A, GSK3B, GSKIP, HDAC1, HECW1, IFT20, IGFBP1, IGFBP2, IGFBP4, IGFBP6, ILK, INVS, ISL1, JADE1, JRK, JUP, KANK1, KDM6A, KLF4, KLHL12, KREMEN1, KREMEN2, LATS1, LATS2, LEF1, LGR4, LGR5, LGR6, LIMD1, LRP4, LRP5, LRP6, LRRK1, LRRK2, LZTS2, MAD2L2, MAPK14, MCC, MED12, MESP1, MITF, MKS1, MLLT3, MYH6, NDP, NFKB1, NHERF1, NKD1, NKD2, NKX2-5, NLE1, NOG, NOTCH1, NOTUM, NPHP3, NPHP4, NR4A2, NRARP, OTULIN, PFDN5, PIN1, PLPP3, PORCN, PPM1A, PPP1CA, PRDM15, PRICKLE1, PRKN, PROP1, PSEN1, PSMA1, PSMA2, PSMA3, PSMA4, PSMA5, PSMA6, PSMA7, PSMA8, PSMB1, PSMB10, PSMB11, PSMB2, PSMB3, PSMB4, PSMB5, PSMB6, PSMB7, PSMB8, PSMB9, PSMC1, PSMC2, PSMC3, PSMC4, PSMC5, PSMC6, PSMD1, PSMD10, PSMD11, PSMD12, PSMD13, PSMD14, PSMD2, PSMD3, PSMD4, PSMD5, PSMD6, PSMD7, PSMD8, PSMD9, PSME1, PSME2, PSME3, PSME4, PSMF1, PTEN, PTK7, PTPRO, PTPRU, PYGO1, PYGO2, RAB5A, RAPGEF1, RARG, RBMS3, RBPJ, RBX1, RECK, RNF146, RNF220, ROR2, RSPO1, RSPO2, RSPO3, RSPO4, RUVBL1, RUVBL2, RYK, RYR2, SCEL, SCYL2, SDC1, SDHAF2, SEMA5A, SFRP1, SFRP2, SFRP4, SFRP5, SHH, SHISA6, SIAH2, SMAD3, SMURF2, SNAI2, SOST, SOSTDC1, SOX10, SOX17, SOX2, SOX4, SOX7, SOX9, SRC, STK11, STK3, STK4, SULF2, TBL1X, TBL1XR1, TBX18, TBXT, TCF7, TCF7L1, TCF7L2, TLE1, TLE2, TLE3, TLE4, TLE5, TLE6, TMEM131L, TMEM170B, TMEM198, TMEM64, TMEM88, TNKS, TNKS2, TNN, TRPM4, UBE2B, UBR5, USP34, USP47, USP8, VCP, VPS35, WLS, WNK1, WNK2, WNT1, WNT10A, WNT10B, WNT11, WNT2, WNT2B, WNT3, WNT3A, WNT4, WNT5A, WNT5B, WNT7A, WNT7B, WNT8A, WNT8B, WNT9A, WNT9B, WWTR1, XIAP, YAP1, ZBED3, ZNF703, ZNRF3
